Paper: PMC10060792
Source: Rummagene, which extracts columns of genes from supplementary tables. Genes are given as human symbols even where the study used another organism, and not in the table's order.

Column: Table_1.xlsx-S1-Supplementary_Table-S1_Cuproplasia-related_Genes
Caption: Together, these proteins maintain intracellular copper homeostasis and the function of copper-dependent enzymes ( **Supplementary Table S1**)  Click here for additional data file
Genes (8): ATP7A SCO1 ATP7B SCO2 COX11 ATOX1 COX17 CCS

Column: Table_1.xlsx-S3-Supplementary_Table-S3_Genes_in_Turquoise_module
Caption: Together, these proteins maintain intracellular copper homeostasis and the function of copper-dependent enzymes ( **Supplementary Table S1**)  Click here for additional data file
Genes (1553): LYSMD2 CDX2 NFKBIL1 BEST2 OAS2 SPHK1 FUT8 GRHL3 BATF GZMA ACSL1 BFSP1 CD69 TMEM176A OLFM4 TPSG1 DIO3 PTCH1 RAB42 SERPINB2 BTK LGR5 ZNF711 RAB38 SLC34A2 SPTBN2 EPS8L3 PHACTR3 ARMC2 RASGEF1A DACT2 PTPRR TLR1 CDCA7 IGFL4 PTPRD FBXO6 MCEMP1 VNN1 ZNF502 PRKCQ LAMA3 LIMD2 CXCL1 BTN3A2 HOXA10 ZAP70 TEKT5 GNA15 RPS18 CLIC5 OSR2 CAPG PIWIL4 MAPK8IP2 DDX60 CARD16 GPR171 RNASE6 CXCR6 KLK10 DAPK1 PREX1 DPYD NOS2 NR1D1 ALS2CL IFNG ALDH1B1 SCARA5 TRIM29 APOBEC3G CLEC4E CSF3R UCP2 PPP2R2C GPR183 CD3G RNASE2 CYP4F11 SLAMF7 IRF5 PPP1R14C OAS3 URAD CHST2 RNLS MICB PYGB AQP5 ARHGEF6 GIMAP6 SOSTDC1 SLC25A27 PLD3 VAV3 IFIH1 SRCIN1 ENPP5 GABRP LILRB1 GPR157 DOCK2 SLFN5 HNF4A HOXB2 TCN2 SEMG1 CXCL14 TRAF5 GNG4 DDX39B HENMT1 KCNK5 ACE2 MT1G ZNF704 EFNA5 NOTUM ICAM2 HKDC1 PMAIP1 FGGY SPIB GABRE SLC38A3 CD300LF SMPDL3A CMKLR1 PLK2 EFNB1 MLXIPL EFNA3 COMMD7 VANGL2 ADM MAPK12 C2 PTGES3L TNFAIP8 NEURL1B MFAP3L ZNF662 ATF5 SLC5A1 CSF2RA NXPE4 ERFE PPP1R1B CD52 POLR2J RIMBP2 LEMD1 HEPH EVPL APOL1 EYA1 LILRB4 PLAUR MMP10 ITGB2 ENTPD6 IGSF23 CST7 FRMD3 PIGZ HSD11B1 ABLIM2 TLDC2 OASL LFNG IL23A NFIA EVI2A AIF1 FCGR3A SAMSN1 CD86 CCL23 SMAD9 CLCN2 YAE1 MT1M PNMA2 ZMYND15 CCL25 CSF2RB LAPTM5 SATB2 SIGLEC14 H2BC4 SLC1A3 CYBB MEX3A GZMB ZIC5 FITM2 ZNF736 CXCL9 ZNF69 CEACAM19 ANGPTL4 PLAC1 HAVCR2 NFATC1 SAMD13 TRPM6 TINAG PTGS2 PIR SLC16A5 STING1 LAPTM4B HOXA5 LLGL1 DACH1 GAS2 CFAP263 FGFR4 GLOD5 CD300E CXCR2 CCL26 CEACAM8 TLR2 CIITA IRF7 PI3 CEMIP GPR34 ETV4 FPR1 PKP1 TMPRSS3 H3C3 TRIB3 UBE2L6 GPR143 REN CEP250 SEMA5A CA1 SLC38A4 XCL2 UBASH3B TRPM5 ALOX5AP APOBEC3C NOP53 ALDH4A1 LAIR2 NPFFR1 KLHL29 POU2AF1 HBA2 RASAL3 NFAM1 CARD9 KRT20 LCP2 PHGDH SAXO5 TNFSF9 ACSL6 CPM TREM1 BRINP3 ADCY7 PRSS12 SRGN GJB1 SNTB1 SLC22A3 KLRB1 IL12RB1 HSPB3 REEP1 SLC19A3 RRP1 DDX43 ASB9 AMBP CIMAP1B STRIT1 CXCL8 PLEKHS1 OSM JAK2 ADGRG3 FREM1 CCL24 GRM8 RAPGEFL1 KRT23 IL27RA AQP8 S100A12 SP140L CYP2W1 HOXA1 MXD1 SEMA6D STAB1 HILPDA CELSR3 UGT2A3 DLX3 MILR1 CPVL KHDRBS3 IGLL5 PSPH ZNF503 ARHGAP30 PARP14 FUT6 FCGBP PSORS1C1 SLC13A3 POU6F2 VAMP5 SIGLEC9 BTBD16 DRGX IGSF9 ICOS FCGR3B SPTBN5 OXCT1 ATOH8 HSD3B7 GPCPD1 IL6R HOXC9 TRIM22 VAV2 B3GALT1 MATK HOXA11 IFI16 UNC5CL IL10RA PTK6 NPM2 ASAP3 CD53 RNF113A EBI3 FHDC1 DNASE1L3 HCK LHFPL7 SACK1E GPNMB CD4 INPP5J COL17A1 TSPAN6 MS4A12 CYTL1 HOXC11 BAG2 NECAB3 TOP1MT PGC DMTN DOK3 ENGASE CCR7 SUCNR1 CFAP20DC TLE2 STS LY96 USP18 IL36R CD3E PLEKHG6 AKR1E2 FRMD5 PCK1 XCL1 WNT7B LRRC25 COXFA4L3 GPR15 BST2 IGL RND1 PLXNB1 ADAMTS13 FAIM2 MYRIP PLCB4 LAMP3 SAMD9L CXCL16 F3 NUAK2 ALOX15B SLC5A9 SERPINA7 ZNF543 SERPINB7 CA2 APOC1 SLCO2A1 POMZP3 ITGAM OGT SPRR1B SDS TNNT1 STC2 TCL1A HPSE RBIS NDNF NOX1 ZNF768 NEUROG2 SLC7A4 AXIN2 IHH VIPR1 CD14 DUOX2 NKD2 C2CD4C TMEM37 CASP1 PTAFR SLAIN1 BACE2 ZNF683 CD247 MTURN SLC1A5 NCMAP SLC1A7 PLAC8 DPP4 ITM2C S100B CFAP144 LGALS9 GUCY2C KRT75 SLC2A6 CSF3 PPDPF PDZK1 IKZF3 CCL8 GCG CLCN4 NALF2 IL1RN FOXA2 TRIB2 TSPAN5 MMP25 ITGAX TBX10 RNF43 ASCL2 GALNT6 TIPE2 SLC26A3 SRPK3 GYG2 SLC15A3 AOC1 CPNE5 IFIT2 NGEF SCML2 EPDR1 OTULINL SLC5A6 UNC93A FLVCR2 CCR2 PTPRO SPINK1 APCDD1 MOCS3 GLIPR2 TMT1A HUNK FARP1 SYT1 TMT1B TOX3 SLC6A14 HOXA6 SYT7 ATG9B SNCAIP LAIR1 TRERF1 HCAR2 TREH SNX10 NBDY KANTR CAMK2N2 MT2A TAP1 IL24 ZBED2 MTERF1 SAMD9 CHST11 MT1H PIWIL1 SASH3 APBB1IP EEPD1 LST1 LRRC36 ACSL5 CXCR1 DBNDD1 B4GALNT3 UGT2B15 CPN1 SOD2 ZNF385A PID1 CLCA4 PPP1R14D GPX2 STYXL2 RBBP8NL SPOCK2 C5AR1 SEMA6A RGS10 HOXA9 MYO15B PODXL2 ZC4H2 RNF157 PILRB WFDC10B LTK GCNT1 CAPN13 CD300A PRDM16 FGFR3 CD84 HPGD ANXA13 SLA CYP2B6 IFI27 REG1B KCNK17 SIGLEC10 CLEC2B SLC2A8 SGPP2 CIMIP2C MTMR11 SERPINB5 DRAM1 MYO1A PIK3AP1 GAD1 LDHC SLAMF9 ABCG2 PTGDR CLDN8 VSIR GRB14 NAALADL2 RAB37 TFAP2A PRPF6 BAX MNDA B3GALT5 PYGL CLDN10 THNSL2 TNFSF13 PLA2G2A CEACAM7 PRKCG SCPEP1 PRKAR2B SPAG16 SLC4A4 CEL SLFN13 LSP1 CMTM7 MYOM3 KCNN4 PLEK N4BP3 IGSF6 TRIM40 CGREF1 TSPAN7 ABAT PBLD DHX58 SPINK2 ASPSCR1 RBP2 FOXQ1 MT3 MAFB ZMYND8 SELL NSUN7 ZSWIM3 SLC49A3 TM4SF5 TAPBPL SDR16C5 PRDM1 APIP F13A1 IL1B CTSW MUC1 CCDC170 MZB1 BNIP3L KLF4 IL1R2 FAS GPSM3 PRSS56 RASSF10 PTP4A3 BTN3A1 IFIT1 CR2 RASSF2 CCL17 CHI3L1 KCNK1 MAB21L3 MALRD1 HCAR3 WAS SLC37A2 IL4I1 CSF1 OGDHL BMAL2 MNX1 C16orf54 TYMP HMX3 BHLHA15 CTSL NCOR2 FOSL1 RAB17 ENPP3 CDH17 UBA7 ARAP3 NCF4 MUC3A DMBT1 CXCL6 MGAT3 RNF125 SLC35D3 NCKAP1L ADAM8 NR1I2 GZMH MCOLN3 CCDC14 TFPI2 JSRP1 LY6G6C MISP TMEM89 ITGAL PLEKHO2 TLR8 ADGRG5 HMGCS2 IFI6 CPNE1 DAPK2 SGK2 CYP39A1 P2RY13 OAS1 NPY1R SPIRE2 CD8A JUN FOXP3 A1CF LGALS4 PLAGL2 ITLN1 SNX20 CTSV LYG1 ASCL5 PALM3 STAT1 FRMD1 ARHGAP33 PTPRN2 VWA5A FAH DOCK8 MT1E PLCB2 CD163 DEPDC7 CD5 ERP27 PRDM8 MAP4K1 PTF1A PSMB9 TCF7 LCN12 FGL2 AQP9 FCER1G CD79B TNFSF10 PILRA CYP1A1 ITM2A MEP1A AKR1B1 OCA2 CXCR4 TLR3 HSD17B10 PROC MACROH2A2 DAPP1 BLACAT1 CBY2 PARP8 CD163L1 TNFRSF18 CD38 GUCA2A ADGRG7 HSD3B1 SACK1A CBLN1 TENT5A KIF21B PAH QPCT DHRS9 TNNC2 UGT2B17 FCN1 FABP1 CTNNA2 IL2RA CORO1A LZTS3 NFKBIZ TPBG FREM2 ARHGAP9 CTLA4 THEMIS2 KANK1 ZNF841 GSPT2 PLEKHF1 PLCG1 TREM2 MS4A7 FFAR2 CD55 EPM2AIP1 FERMT3 ISG20 ARHGDIB UNC5A C20orf96 SPI1 DLX6 RABL6 LIPA CD27 SNPH EDAR TGFBI SMTNL2 APLN TP53INP1 OXGR1 RARRES1 CYP4F3 CDHR2 EMX1 ANO9 RNASE1 SYNGR3 CLEC7A CBR3 HOXA7 HK3 SHD IL7 SIGLEC1 TNFSF13B IER5 TMIGD2 DOK2 TMC7 TMEM63C TM4SF4 TMEM184A CXCL11 PKLR SLC15A1 MS4A1 PDE9A ZSWIM5 CD8B IFIT3 C3AR1 COTL1 RAB32 PRSS8 APOL2 EPHB2 PML CDK18 IL32 SELPLG ATP6V1C2 BMP2 ASPHD2 RETN EPB41L3 CACNA1D C5orf52 FGR S100A2 CRB2 NXPE1 SLC16A11 CSF1R TMEM236 KRTAP5-1 TMEM72 BNIP5 PNLIPRP2 OBP2B DUSP5 H2AJ PRDX5 CD40 PARP9 CTSD FOLR2 CARD6 ICAM1 NPIPB15 HMGA2 MUC4 ADA2 B2M ASGR1 LGALS2 GIMAP2 C3orf85 VSIG1 LILRA6 RUNX3 PLD4 LPIN3 CLDN18 CTSS AIFM3 RXFP4 MYL12BP2 MMP12 XKR9 HOXB9 CCL4 FAM167A MOGAT3 BEX2 HOXA13 KCNQ1 SLC60A1 FGF3 FAHD2B FABP6 TOX SPATA25 RGS19 CCR5 VSIG4 ADRB1 MYO7B PLAGL1 H3C12 SLC30A2 LRIT2 EIF5AL1 C19orf18 GRTP1 QPRT GNLY GRAMD1B SYNPR H2AC4 S100A16 ATP10B ADH1C ID3 SLAMF8 C1orf162 IFNLR1 VAV1 LILRB3 SI TNFRSF4 CIDEC STX16 FDCSP DHDH FPR2 ONECUT3 CFTR PLXNC1 NELL2 PPARG PTPRC RPS6KA6 MAGEA11 CCR1 RGS1 CHGA RASSF5 LRRC2 AFAP1L2 ENPP2 HCST RAC2 ELF5 PIGR PALD1 STX19 TSPAN1 RLN2 ZIC2 KRT7 CD3D DOC2B EDN3 ASIC1 CLCN5 GPR84 AGAP2 TAP2 CCDC69 SLAMF6 KCNH8 ZBP1 IRX3 CELF3 KIAA0513 EFNA1 GBP1 ADM2 CD177 TP73 C19orf38 IDO1 FCGR2A TMEM273 FGF19 IL20RB NKG7 PTGER4 SPACA3 TMIGD1 CCL18 INPP5D ARC ANKS4B TIGIT CAMKV LMTK3 LTB CAB39L CHIT1 HSD11B2 PIK3CD CD7 KCTD1 MTCL1 ZDHHC11B CCL3L3 TMC8 CCL5 AIM2 PLA2G2F SMIM24 ALKBH3 PRR15 CD79A MSR1 TOMM34 ULBP2 KRTAP5-5 PCP4 ADTRP LDLRAD3 ZNF608 STXBP1 CPA3 ALOX5 MOGAT2 GGT7 PADI2 UCN3 LPCAT1 NQO1 PRF1 PNPLA3 IL13RA2 MMP3 CD274 CD22 UNC13D PFDN6 AUTS2 TRIM7 ZNF470 HOXA3 BTN3A3 GJC3 AMOT CXCL10 HSF4 SIGLEC7 ZC3H12C PCCA SYNE4 IGF2BP3 CRACD REG3G SYN3 SLC39A2 CD96 S1PR4 PRSS21 SPN BIRC3 RUBCNL EEF1AKMT1 LCK PKIB BTN1A1 TMC4 TAGAP EVX1 GRAMD1A CLGN TYROBP CRIPTO CD244 ATP12A TSPEAR TMPRSS4 NCF2 TRAPPC6A NR1H4 SPMIP10 MX2 TMEM9 TNFRSF10C CD209 EGLN3 SULT2A1 SLC6A4 PDCD1 IL7R ADSS1 PIWIL2 RIDA ARSJ FAM13A CD70 GZMM HS3ST2 HERC6 LAX1 BIN1 SLC1A1 GUCA2B DNASE1 TMEM150C HOXC6 MAPRE3 ASS1 VMO1 PSME2 GBA3 NKD1 CPA6 EIF4E3 HDAC11 ARHGEF19 SAA2 CD300C CTSG SHROOM2 SCNN1B MPEG1 ENTPD5 PTGER2 ANXA10 LYZ IFITM3 PXMP4 DNMT3B NDRG1 BLVRA CCK CALHM6 C1QA OTX1 EPB41L4B PABPC1L TMPRSS13 RIGI GSTA1 ABCC2 ATAD3C WNK2 HHEX H4C5 NECTIN1 SIGLEC12 SECTM1 XAGE2 ZNF703 CXCL13 BHLHA9 SMKR1 SERPINA6 ISG15 USH1C NOL4L SPDYC DPP10 CYP4F2 TRPA1 CLCA1 PDX1 SLC43A3 TYW2 ADRA2A SLC26A2 B3GNT7 ETS2 HCLS1 RETREG1 LRP4 CX3CL1 AADAC GPR15LG TMEM176B PLAAT2 CD6 VNN2 PGAP3 HOXC4 TPSD1 TPSAB1 PROSER2 TG CP IFI44 NKX3-1 CSTA AZGP1 CCL3 XKRX PDE4B ZNF141 MS4A4A ANPEP KLC4 TDO2 PAX5 GPR18 C2CD4A B4GALNT2 MRC1 CBX2 PLEKHB1 PRSS23 GPSM2 IL2RB FPR3 PLCL2 PHYH ADGRG1 TMPRSS5 RHEBL1 ETV5 SEC14L4 RIPPLY3 SFTPA2 MSI1 USP2 GIMAP7 ATP2C2 LYPD8 VSIG2 PSMB8 GGH CC2D1A CD74 IRF8 LILRB2 LXN MORC4 EPB41L1 KRT15 DDX27 HSD3B2 CHP2 DDAH2 LCP1 GZMK GOLT1A XAF1 APOL3 PTPN20 MADCAM1 CD37 FGF20 SOCS2 EPHB3 TNMD EVI2B B3GNT6 TENT5C MFNG TMEM252 PSORS1C2 PDCD1LG2 ZFP3 APOL6 NHLRC1 BARX2 FCMR SHH CADPS CXCL5 ZP3 GARIN5A HEPACAM2 ST6GALNAC2 SLC44A5 EPHA4 IFI35 IL11 SHROOM4 TFCP2L1 PLA2G2D ITGB6 MS4A6A ACAP1 LILRA5 P2RY10 MTMR8 GBP4 CLEC10A RBM11 VIL1 TRABD2A AKR1C2 CMPK2 PPP1R16B CXXC4 ZNRF3 CCL19 SOWAHA FAM171A1 SLC39A5 BCL2L1 CEACAM18 GTSF1 CIMAP3 HCAR1 CALCA FCGR1A LYPD5 NR0B2 TNFRSF17 REG1A CDKN2C RELB ACVRL1 FASLG PRLR TRPV2 KRT40 BMP7 ARSD WARS1 LARGE2 FCGR2B CHLSN MSMB DERL3 ISX CCL22 SYBU PYY SLCO2B1 MX1 JCHAIN HAPLN3 COL9A3 ADAM28 DUSP4 RHOU GALC SIRPG NPSR1 TGFB1 GBP5 PMFBP1 ACP5 FGF18 PLAAT4 POU5F1B H2BC17 INSM1 BRSK2 LRRC37A3 OVGP1 KCNMB4 AMIGO1 ACRBP SLC7A7 TNNC1 WNK4 DRD2 CNKSR1 SCNN1A NCF1 MLH1 NEU1 CHST6 CNGA1 PLA2G12B TMCC3 OSCAR MTSS1 IL17RE SESN1 TRIM72 SLC11A1 PSMB10 SIT1 CTTNBP2 CCL4L2 CYP2S1 SPMIP5 R3HDML IRX2 MDK SNAI3 VPREB3 GLRA2 FOXD1 MMP1 C1QB CDHR1 SLC23A1 MYO1F GPC4 SLC9A7 CLIC2 SAA1 NOSTRIN AIF1L INSL5 KIF12 SDR42E1 ANXA9 APOL4 MAB21L4 PAEP MUC12 PTPN7 PITPNC1 CYTIP ETV7 ACOX2 CTSE TNFAIP2 PLA2G4A MYH7B LY6E HNF1B SERPINA10 FAM3B CSF2 CPLX2 GCNT3 CABLES2 ARID3A ALDOB SOX8 ITGB7 SLC2A5 CEACAM5 RHBDF2 TESC MUC20 GRPR TOX2 ENO2 MCUB CLC GFI1 LAG3 RTP4 VWA2 SLC22A11 REG3A IYD HOXA2 PROK2 FYB1 SH3YL1 EREG CHST4 NLRC5 PACSIN3 S100A8 SAMD10 CYTH4 SP6 SULT2B1 IFI44L MYO1G S100A9 RIIAD1 RAB27B CCL13 ABI3 EPSTI1 C1QC IRF1 NFKB2 ABCB1 KCNS3 IL18BP GPR25 NRROS P2RY6 F7 DNAAF11 TCFL5 AREG NMUR2 ZNF444 MAP1LC3A REPS2 GIMAP4 AKAP19 SYN1 ADAMDEC1 MYZAP CFI BCL2L10 FOLR1 WIF1 ILDR1 DDIT3 IRF4 PITX2 OR2I1 EXOSC5 ENTREP2 TBC1D10C HMOX1 IFIT5 MTG2 APOE CD48 DPEP1 TMEM98 PPM1M FMNL1 RNF213 CHDH LY86 MTNR1A SPIN3 PLA2G4F LMO4 RSAD2 BATF2 TNFRSF1B SLC13A2 RGMB MPV17L PRSS41 ZNF544 PLA2G7 F2 IL22RA1 TRPM2 H2BC14 GBP2 MYEF2 SOCS3 TRNP1 SLC7A5 GMFG TMEM38A IZUMO2 CCL7 CXCR3 FOXP4 MAGEB17 SOX1 CD2 BCO1 BCL2A1 IL6 SERP2 SGK1
